Paper: PMC11232224 (part 1 of 2)
Gene lists read by software from the paper's tables and supplementary files (Rummagene). Names were converted to human gene symbols, whatever the organism studied; row order is not kept.

Column: 12864_2024_Article_10581.nxml-Table_2-Gene_name; 12864_2024_10581_MOESM1_ESM.xlsx-Sheet1-Unnamed_12
Genes (32): GRID2, CNBD2, LEF1, CSMD3, TMTC2, SOX2, CDH26, DNAJC19, KRT73, HADH, KCNMB2, EPB41L1, SPTLC3, EPG5, IGFBP7, KCNJ16, TBL1XR1, EPHA5, SCFD2, TRPS1, GABRA6, CELF1, TECRL, BMP7, GABRA1, KRT71, KRT72, PCDH7, RAPSN, MAT2B, PLCG1, KRT74

Column: 12864_2024_10581_MOESM1_ESM.xlsx-Sheet1-Table_S1_Gene_intersection_relation
Genes (190): BOLA3, GPR160, SLC4A5, LPIN3, BCL6, PRKCI, FAM209A, ALDH9A1, NDUFB5, PIK3CA, CALCOCO1, SLC6A15, SPTLC3, CNR2, PSTPIP2, SUCLG1, MASP1, CSTF1, ELOA, KRT7, SPATA16, HOXC9, CBX5, VEZT, N4BP2, MFN1, RBM38, ITGA5, MAT2B, TECRL, HOXC13, ID3, SEC62, FXR1, RTF2, KCNJ16, LPP, FAM78B, ARMC9, TPRG1, HOXC11, SRP72, GNB4, XPO1, USP46, MOB1A, USP13, PAICS, EPB41L1, TOX3, CASS4, KPRP, TMTC2, KIAA1328, FCHSD2, ARHGAP29, RAE1, KRT73, RHOH, PCDH7, IGFBP7, SAMD7, MRPL47, DIRAS2, ASB3, MIMS2, METTL25, SCYL3, INSR, CTCFL, KRT71, ZMAT3, PLCG1, HOXC10, UBA6, NECTIN1, KCNMB2, CCDC39, HOXC8, FIRRM, GABRA1, CEP135, ARHGEF18, AURKA, FUCA1, CNBD2, CRACD, SST, CDH4, MCOLN1, NXPH1, PLEKHB1, KCNMB3, USP34, BMP7, TRPS1, PITHD1, NAALADL2, CTNNA2, RPLP0, GABRA6, ACTRT3, PHC3, CAMSAP3, LEF1, DCK, LRRC34, SLC4A4, ZNF358, SLC39A13, SPATA18, UTP3, SPMAP2L, PPP1R1A, HOXC12, TTC14, DNAJC19, SPI1, PNPLA6, SAXO5, SALL1, KRT74, CELF1, HMGCL, STAP1, PDE1B, TET3, HOXC6, UCK2, DCBLD2, MAP2K6, CSMD3, PEX5L, TFAP2C, RASL11B, TMCO1, EPHA5, CENPC, USP44, KRT75, HOPX, SPINK2, GRID2, P2RY6, TP63, CDK1, HOXC5, PSMC3, KRT82, B3GNT7, ABCD3, KCNS3, ERICH3, ANK3, TBL1XR1, COXFA4, MYNN, NCKAP1L, HDDC2, FAM168A, ARHGEF17, KIFAP3, RTP4, NTS, ARL9, BTBD3, COL8A1, KRT84, RPL11, HNRNPA1, HADH, KRT72, MGAT4C, POC1B, EPG5, MYBPC3, SOX2, LYPLA2, GTSF1, SMUG1, KPLCE, OR6N2, ACTL6A, CDH26, RDH14, MSGN1, FRMD3, RAPSN, SCFD2, RUFY3

Column: 12864_2024_10581_MOESM1_ESM.xlsx-Sheet1-Unnamed_1
Genes (706): CIMAP1C, THOC6, GNG8, PAIP2B, ARHGAP15, HADH, CUX2, SPTLC3, NUTM1, MPDZ, RSRC1, CDC73, SFXN3, ZSWIM6, NPTX1, LY86, CATSPERE, SLC39A13, CHST8, KCNMA1, CCDC150, IQCJ, COL25A1, ANKRD50, PTPRM, IL5RA, NUF2, ZNF618, HMGCR, CBL, OTOGL, ERBB4, BACH2, SEMA6C, GJB6, LMOD3, TMEM161B, PLPPR1, TENM3, CCNB1IP1, BHLHE40, TCIRG1, ANTXR2, TBX4, NOM1, PIGU, NSUN3, C19orf18, CDC42SE1, CNOT10, PPP3CA, TBXT, SLC16A12, AZIN2, ITPR1, IL1RAP, EPHA5, DHX35, TMEM14A, RAB25, C10orf53, MBNL1, MDGA1, OSTC, RNLS, PSMA6, ALDH18A1, E2F3, NCKAP5, SNX4, KCTD12, ACTN1, STAP1, OVOL1, EML5, CTR9, PKD2, SHOC1, SLC24A2, RBM38, ATP6V1C1, MCAM, SHBG, GPC5, MIA3, HOOK1, KCNJ16, HSD17B12, XPO6, GKN1, CSMD3, SLC25A26, TMEM254, CEP20, TMEM67, HMGA2, KL, FRMD4B, GFPT1, SYNM, GOSR2, EPB41L1, ARL4A, LRP3, VWA3B, PPIP5K2, KAT5, UBAP2L, ARHGAP26, TPRG1, SNX31, KCNQ3, BAIAP2, INO80C, PSMC3, C5orf15, B4GALNT2, FUCA2, P2RY1, EFNA5, MPDU1, KCNMB2, ABCC1, WDR89, TMX3, CIBAR1, KHDRBS3, TMCC1, IL16, PSMA8, MAT2B, OR11H7, PHACTR2, STRBP, UBE4B, RBM19, RELA, VCF1, GABRA1, KLF5, TGFBR2, ZNF148, PELP1, LRMDA, AHDC1, SDSL, CDC25C, PAPPA2, CCNJ, NFKBIA, SPTLC2, TMTC1, PRSS12, ZMYND15, ATP1A2, DYNLL2, CXXC4, AIDA, MED11, HDDC2, CDC7, IAPP, TNS3, MTPAP, SKOR2, SLITRK5, KRT73, IST1, RAE1, ARAP1, ACVR2A, CD300LG, GALK2, CC2D2A, RWDD3, GJB2, LYPLAL1, EDNRA, NCOA2, PLCG1, COL24A1, YWHAZ, TM9SF2, UNC5CL, YIPF1, IGFBP7, CD9, SLC22A23, TAFA5, PAX5, KIF2A, NPAS2, UBA6, GKN2, CTBP1, DISC1, NUFIP1, GPM6A, CACNA2D3, TGFB2, HCFC1R1, CNTN1, CMC1, ZNF638, SPIRE1, PITX1, WARS2, UTP20, NR2F1, DNAJC19, BRINP1, LAMTOR2, AP5B1, TM4SF5, CDH4, KLF12, PDGFD, VEGFA, NUP98, OTOL1, AKAP6, CLYBL, ATF3, NPAS3, UBR3, COG1, ADGRL2, ADSS2, DPP10, GABRA6, DAB2, KCNH7, ZWINT, PLEKHB1, SAT2, LHX5, FAM241A, NENF, THUMPD2, RCC2, KLHL38, DYDC1, MLYCD, ASH1L, ARHGAP44, PRDM1, MRM2, GRM7, ERVW-1, CAVIN4, TSC22D1, CILP, ARHGAP20, CD68, HHIPL2, RASGEF1B, DYNLRB2, BNIPL, TNRC6A, LINGO1, KAZALD1, ZPLD1, ANO5, SGPP1, ODF2L, CCNG2, BANK1, CHST11, FGF5, SOX2, SLC12A2, DUOX2, CDH26, WASF2, BRD1, NFIB, PGD, DLGAP1, PDCL3, DAB1, CNTN6, CDC23, ZCCHC7, ACTR3, MRPL14, LDHB, ZNF518B, BDKRB2, KRT74, JAK2, VEZF1, DFFA, ADSL, ZNF697, NR3C1, R3HDM2, PRORP, GRM1, FERMT1, MSX1, ALDH3B1, SYTL3, METTL25, TNR, NDST3, DBR1, FGF18, CCR4, IGSF8, SEMA3A, HLF, CRYL1, SNAP91, NTPCR, PTTG1IP, IQCM, LMBR1, PNMA8B, TTC5, TNFSF18, PRMT6, LRRC4C, TP53INP1, EPAS1, ALOX15, HNRNPLL, TFAP2C, INHBC, SPRING1, LTN1, FAM135B, PRP4K, MEI4, SOX9, TP63, EVX2, CCNI, ARMC8, CNBD2, DCAF5, GBE1, HNRNPA3, IRAG1, HHIP, MAP2K6, NDUFA8, TMEM247, MAPRE3, IRAK1BP1, LZIC, MPPED2, MGAT5, FGGY, FAM161A, CYLC2, SOBP, IGF2BP1, MAFB, SIPA1L2, TMEFF2, DUOXA1, ARL1, PDE4DIP, MAT1A, SDR16C5, PIEZO2, SCFD2, CLSTN1, PDE10A, DUOXA2, ANAPC10, TRPS1, NABP1, SFTPD, KRT71, DIPK2A, CEBPA, DUOX1, PCDH15, MPPE1, RBBP6, ARHGEF10L, CNGA3, MTX2, CORT, CALM2, TRIM71, SS18, HS3ST5, STX18, CENPE, TNFSF11, HECW2, NPY, SMPD1, RBM26, CENPC, MED13L, MEX3B, C6orf58, ADGRL4, RALA, USP16, SNTG1, SLC7A10, EEPD1, GJA3, TBL1XR1, C1orf56, TGFBR3, PLEKHG6, MROH2A, GLI1, TNFRSF12A, ETV1, PID1, PITRM1, LRFN2, PIK3R1, SPI1, MME, GRXCR1, GRID2, SOX15, NMNAT1, OTOA, MAF, DPYSL5, PANK1, STXBP4, OBI1, TBC1D22A, FAM168A, TLE3, CCKBR, SENP2, SPRY1, SUMO3, TRPC4AP, PARP16, BOD1, MEGF9, GPATCH2, MNX1, RPTOR, CLDN9, SENP5, CPOX, PTGIR, ROBO2, OLFM4, GALNT1, CFAP97D1, POMK, AZI2, MMRN1, PEX14, CCSER1, TACR3, FAM193A, SCARB1, FRMD3, PIK3C2G, RALY, MACIR, ARRB2, WDR88, CHMP6, ALKBH3, MYO1B, INHBE, MACROH2A1, OR10W1, FAT2, FIGN, RGS3, TRIB1, BMP2, PLOD2, TMEM50B, COL22A1, CXCL16, SPON2, E2F6, PDS5B, RCL1, PABPC1, TNIP3, CDH10, BLNK, AK2, CCDC102B, FSTL4, RBMS3, SLC17A6, MARCHF1, CASP8AP2, BMP7, ZC3H14, TGIF1, FGF7, FHOD3, CDK5RAP2, PTBP2, LPIN3, GPR149, EZH2, GATA3, CDH13, GPHN, NDC1, USP34, TIMP3, HUS1, LIPH, DBH, GFRA3, BMP10, CFAP161, CCR1, MPP3, CDC42EP4, SMC2, PPP2R3A, TLX1, SARDH, SMIM23, EPHB1, GJA10, MYL2, ARL14EP, ZPBP, NFAM1, ESRRG, ARL8B, SLC5A11, UBE2E1, ATG5, RNASEH2C, JCAD, SMAD2, SNAI2, CLDN6, DUSP10, GMNC, MITF, ROCK2, SMG7, ABCG2, PRR15, C1QTNF7, TFAP2B, DLGAP2, SOHLH2, PXDC1, XPNPEP1, ZNF821, KRT72, EPG5, MEX3A, MYRFL, MSRB3, EHBP1, SORBS1, CUEDC1, ETNPPL, MDN1, CNTN4, GNAL, SRSF1, CDH8, ZFAND3, GALM, MYOCD, RAPSN, FASLG, UBE2E2, CCNE2, TCF20, XPO1, SORCS1, ALCAM, INTS8, SRP9, ERICH1, TMEM117, TBX2, TMEM184C, PPP1R12A, PRDM14, SFTPA1, CELF1, KCNJ2, PRKD1, HOXD13, SGCD, HAX1, MVB12B, EOMES, ATXN1L, COP1, NCF2, DIO1, UGCG, TSN, SNED1, NUP214, PEPD, TXNRD1, UBQLN4, POU2AF2, NECTIN1, UQCRH, ATP1B2, CAVIN3, FOXG1, KAZN, PRELID2, PRUNE1, SBK1, TNRC6B, MLLT11, F13A1, PSTPIP2, LMNA, GABPB2, WDR17, DNAJC28, CHMP4B, IRS1, ITGB2, UNC93B1, CELF2, SCHIP1, RPRM, CNOT2, FZD6, C11orf96, CHN2, TPGS2, ARRDC3, OR11H4, UBL5, ZCWPW2, TMTC2, ASB3, CDH9, FYCO1, C6orf118, RWDD2B, GPR15, CLDND1, ANXA13, PRDM8, TECRL, PKMYT1, ICOS, PAK2, RASSF9, PCDH7, CHAT, STC2, PKHD1, NDUFS8, CDH23, ATP6V1E2, UBE3C, SEMA3D, SLCO1A2, ALX1, UBC, PDIA4, LEF1, CRB2, BAALC, FXR2, FANCF, TRIQK, SPIC, QRFPR, HAO2, TTLL11, DCLK2, PTPN21, CERT1, IKZF2, MBOAT1, CELF4, PTPRD, RPL10L, YAE1, TRAM2, FBN2, SDS, DLG5, TMEM171, TRIM62, BICDL2, MMP25, FAM216B, VSIR, CTCFL, IGSF11, SLC4A7, FBXW2, LPCAT4

Column: 12864_2024_10581_MOESM1_ESM.xlsx-Sheet1-Unnamed_2
Genes (1291): PHLDA1, VPS53, PPP1R8, NXNL2, ARHGAP25, GRB14, SERINC1, DYNC1I1, NBAS, IL26, FAM178B, TACR3, NPS, RAD23B, FTCDNL1, KYNU, PURA, HTR1F, PROM1, WBP2, AHI1, YTHDC2, RORA, NEBL, TEC, SLC38A11, IL7, MRPS30, GSC, PRMT6, CAMK1G, FOXD3, GLB1, TIMM22, SERPINA5, CDH8, MTMR3, WDR73, ZNF280D, CXXC4, RGS1, TMEM156, ALDH8A1, ZC3H11A, BBOX1, AKR1D1, C1orf105, CACNA2D1, PCDHA5, LRIG3, CDH12, TENT4A, SYT4, ATG4C, PTGR3, GABRG1, DOCK1, RIN2, OSGIN2, CITED2, MANEA, ST7, IFT54, SLCO5A1, HORMAD2, CNTNAP2, DAAM1, ZNF516, PRELID2, BTBD3, EGFL7, KLF10, ZNF608, SLC1A4, ZNF366, KCNJ15, NR5A2, IPO5, ZMAT2, AKAP13, NR2F1, GADD45G, ANLN, RGS6, ACTL8, FAM174B, SP4, SANBR, PCDHA11, STARD6, STIM2, DACH1, NR2C1, PLPP3, ARHGEF7, CALD1, DARS1, REPS1, VEGFA, GALC, PLEKHG3, PSKH2, TPR, PKP4, VWA8, WIPF1, ZNF821, UCK2, DND1, PDK4, COL9A1, HIP1, SMIM30, MAP3K7, C10orf67, QKI, EGLN3, DMRT3, BEND4, PRICKLE2, TRIM47, NUBPL, BCKDHB, VWF, AQR, TBL1XR1, SPTLC2, ZHX2, SCHIP1, OTUD7A, KCNB1, COBL, ALPK1, TINAG, ORC4, GTF2IRD1, DPH5, PDE7B, WASHC5, ANKRD10, VAV3, BMP10, RPL10L, HCN1, SNAI1, DNAJC16, CNTNAP5, KCNA2, COQ2, MYO16, ALPL, ROCK2, GET1, SYBU, SLC27A3, TMEM39B, MASP1, ADAMTS18, MAP4K5, AK8, STXBP6, ZNF619, ENTPD3, SUPT20H, SLC39A8, FGD6, SRGAP1, MNS1, ANGEL1, IGF1, SOX5, AGPAT2, UNC5D, LIF, NKD1, FREM2, DAZL, RRM2B, COL25A1, PON2, SCN2A, ADARB2, TEKT3, KIF21A, PCDHA2, NSUN3, PRG4, ANXA2, TRIM71, TSN, SOD1, ZNF134, CHRM2, DGKI, PHACTR2, IK, CDH19, CDH7, ZBBX, EMCN, FLG2, NABP1, TMEM132C, DIAPH3, CADM2, STOX2, TSHZ3, CTTNBP2, ARHGAP15, PFN2, THEMIS2, GABRB2, GOSR1, VASH1, GLS, SYNE1, ABRACL, PRKD1, RIPK2, MIPOL1, OPRM1, AKAP5, LINGO2, BOD1L1, GRIN2B, RCL1, NCKAP5, NR4A2, POMK, PEX2, TIFA, UBXN2B, ZFAT, ARB2A, RGS13, HMCN1, ENC1, DAPK2, SAP30BP, PRPS1L1, HSPD1, KCTD16, BRWD1, AKAP11, FARP1, PPFIA2, FAM204A, GSTCD, PRTG, ITGA4, WDFY3, CENPU, WNT4, SH3RF2, KHDRBS3, ZFAND5, DPP10, GABRB1, RUNX1T1, TBC1D2B, OCIAD2, MYC, ALKAL1, NELL1, C1orf94, SPMIP10, WIF1, AGBL1, TTLL7, CDC42EP3, LRRC14B, NKAIN3, UNC13D, BAZ1A, BCCIP, PLEK, ZNF536, SCYL3, USP46, ZNF462, IST1, TIPE1, CUL3, EFCAB6, SND1, RHOBTB3, SLC35F5, GARIN1A, HEY1, PCF11, ULK2, TG, LMAN2, PAH, RIC1, AGO4, JAK2, INTS12, NUP205, AGO2, CHN1, CASP9, C21orf91, ZNF703, ITGB4, FKBP6, RGS21, WWTR1, PRDM14, PTK2, TFAP2D, UNK, ACKR3, UGGT2, TGS1, TCF21, RBMS3, SSPN, EPG5, SRSF3, KCNH7, FOCAD, PCLO, FOXN2, DSCAM, GRK6, CA2, SLC6A12, DKK1, AP1AR, MYO1B, ATP6V1H, SLC35D3, SPATA9, MBNL2, MAP3K7CL, MRPL14, ZBTB40, GPR149, STPG2, ATP8B1, SCYL1, NEGR1, TFAP2A, ENPP4, SPOCD1, SGPL1, ADGB, ROR2, KASH5, CDK20, PANK1, PTN, INTS3, GLT6D1, PAPSS1, CACNA1D, SNX1, ANKRD13C, ECRG4, SLC22A3, CPD, SLC4A4, C12orf56, LARGE1, LAMA4, HSPA2, LMBRD1, TYRP1, KIRREL3, PPME1, TFPI, COX10, DENND4C, CCDC66, NEDD4L, CLVS2, BEND6, NIN, MTPN, CSNK1G3, HCRTR2, FOXM1, ADGRL4, UTP15, PIGN, CMYA5, STARD3NL, PEX7, CAMLG, BMP2, EDN1, PDCD6IP, TRIB1, UTP11, PPP1R36, PYGO1, ADAM22, RNF13, SPOPL, FSHR, MYPN, ELAVL2, MAT2B, CDRT4, CALN1, GATAD2B, NSMCE2, CCNH, PLEKHM1, GC, PPP2R1B, SEMA3A, PTPN14, SEC24A, WDR1, RNF114, FLT3LG, LRRC3B, MAEL, TAFA5, NUP153, HSPE1, WDR72, KCNU1, RIMS1, SLC26A4, PIK3R1, NMB, PCDH7, CLDN11, GNPDA2, GTF2F2, VDAC2, SLC35B4, DSC3, RNF152, ABTB3, ATL1, IER5, COQ10B, PEX13, FLRT2, TMEM117, SLC24A4, TMEM38B, KCNA4, ADRA2A, NDST4, GATA3, FOXN3, CTNNA2, KCNH1, TRAK1, AZIN1, SCN3A, RASSF9, BPNT2, ARHGAP27, MEOX2, CDS1, PLCL1, ACBD6, CPQ, ACTR3, KCNF1, EFCAB11, UTP25, ARRDC4, ELF1, VSTM4, EDEM3, PFKP, CYP4X1, FOXB1, RAP2A, PLIN3, PRR15, MCTP2, RBFOX1, CHRM3, WAC, SRBD1, PROX1, FRMD4A, ERBB4, FBXW2, GNAI1, DYRK2, MTNR1A, AKAP6, ATP6V1C1, EPB41L1, EXOC4, TMX3, LRRK1, CDH5, ALDH16A1, CNBD1, KCNN2, ADGRB3, SPIN1, NPHP3, MTSS1, HAS2, UACA, CSMD3, TTC8, HECA, SPATA18, LMO7, CDK19, KLF12, UBL3, LYN, PCNX2, UTRN, ADAMTS9, MAP4K4, KCNIP4, LRBA, MYRFL, HHAT, IRX5, CTDSPL, KLF3, SERPINB8, UNC5B, ZEB2, STK38, DCLK2, MSRA, HINT1, TBC1D30, QPCT, KIAA1217, TRAPPC9, GABRA5, TTF1, VEGFC, ALX1, NMBR, EMB, PLXDC2, PCYT1A, ELMO1, SGK1, SORL1, ARHGEF38, METTL4, NRG3, LCN9, PIP, AMN1, DAAM2, TIAM1, MINDY3, STX18, ETS1, PDHA2, RNF148, IMPDH1, ZC2HC1A, SPTLC1, HTR1A, IRX1, MBD5, DPY19L1, PKHD1L1, LRRC74A, ACO1, SEC11A, MTUS2, FAM241A, SCOC, HUNK, MEIS2, SERTAD2, TNFSF18, KEL, HTR1B, SEMA6B, PCBD1, RAB28, ERC2, CD53, CDC73, MTR, ZSCAN2, GMPR, LRRIQ3, MEI4, ATXN1L, COX18, COMMD8, ACTN2, SLC16A12, SYNE2, ZBTB1, POSTN, SEMA4D, SATB1, VPS13C, SMARCA2, KRR1, LRRN3, P4HA3, ZBTB21, BACH1, CCL1, CRBN, HADH, S1PR3, EPB42, IQCJ, FBXO33, LMNB1, ARHGAP26, TRIM24, RGMA, MMUT, TTK, IMPG1, FBXO30, SLC34A1, ARF6, CRY1, TPT1, DUSP4, C6orf118, TAPT1, PIH1D1, CPEB2, DAPK1, ZNF800, RYR3, SUCO, NUDT5, XIRP2, CSF3R, RBFOX3, SYNPR, BPGM, MYRIP, NDUFV3, CEP128, NCAM2, TGFBI, ERBIN, SORCS1, ACTL7B, MATCAP2, TMPO, CHD2, SERTAD4, FKBP14, BANK1, CCND2, IRX3, PLCB1, SMAP1, BMP7, SNCAIP, SV2B, PTGDR, VAC14, TBC1D2, TACC2, CELF1, DRAM1, KLF4, FAM114A1, LRTM3, PON3, TRPC7, PRKCE, NRIP2, NLGN1, ATF7IP, CDH11, GLG1, ADAMTS2, DPP9, RNF139, OCIAD1, RSL24D1, SYNPO2L, CDH2, LRP6, PAQR3, SORCS2, TSC22D2, HDAC9, CNOT2, PTPN4, CACUL1, PAG1, LRRC19, GTF2I, RHOBTB1, PTER, PTCHD4, HS3ST5, SUGCT, S1PR1, LRR1, LDLRAD3, SLC26A7, URI1, TAF4, LECT2, ECE1, ALCAM, DNAH7, TMC1, RCAN2, TPK1, NAA11, OLFM4, GRM1, DOK3, SLC35B3, FRYL, RALYL, NTRK2, GLI3, SAV1, SIK2, ROBO2, DNAJC1, SORCS3, ARHGEF10L, CELF2, ADAMTS3, STMN2, TOR1AIP1, SVOPL, CHN2, FAM135A, LRATD2, USP45, MGAT5, CLSTN2, RPLP0, CTRC, GALNTL5, ZNF474, CYB5R3, TRANK1, GABRA4, CCDC148, CSGALNACT1, CNOT4, ADAMTS7, SNX20, F3, FA2H, DACT1, CCT6B, DLG1, CPS1, ZBED6, ZP4, NFKB1, CFAP77, IFTAP, RAB11FIP1, CLNK, NFIB, ITGA9, CPNE8, SNX2, GJB5, IL20RA, PCSK6, CA1, HCRTR1, EFR3A, ATP11A, CDKL3, MOB4, GPAM, METTL21C, NCK2, POU2AF2, NDUFB6, ENPP7, ST6GAL1, PITX2, NEMF, CA13, RNF217, IFT74, FIGN, NTNG1, CCDC54, HDIP1, KCNJ3, FGGY, GABRG3, EBAG9, POGK, LPP, LRIF1, SPMIP9, MEGF9, RIOK2, HNMT, AHSA1, E2F7, DGKH, TRPM3, PEF1, TMEM108, KLF5, NDUFA12, MED10, ACVR2A, PCDH9, GRIK2, SHISA3, IQSEC3, DIPK1B, DST, CNRIP1, COMMD3, TBC1D1, AGO1, PRSS38, HARS1, SERPINA4, TMEM132E, ABHD5, ACTB, ENPP5, PLCB4, RNASEH2B, SOWAHB, KCNV1, KCTD3, SPEF2, TEX30, GPATCH2, NMNAT3, CDH26, UCHL1, RPS24, DKK2, THSD7B, HPSE, GOT1L1, TMEM114, LRATD1, SLC22A16, RHNO1, NCALD, TRIB2, TMCO1, WDR59, PRKG1, PTPN3, CXCL14, UXS1, ISX, PARP11, HSF2, KLHL5, CASP3, C18orf54, LIMCH1, ZNF710, ZBTB38, SLC2A12, CBLB, TMEM65, LEF1, ANO10, SLC4A5, HERC4, CHGB, RGS7BP, METTL15, F11, ARHGAP20, MME, SNX22, CDH20, ALDH3A1, EPM2A, MALRD1, ARL4A, CSRP2, FRMD8, CABCOCO1, SAMD8, DDX46, IGFBP3, EIF2AK3, PUS10, GPR26, PLEKHO2, AZI2, JAG1, UFM1, ID2, OTUD1, OSR1, PTPRC, POLQ, KHDRBS1, CNTN1, PTPRQ, POU4F3, ARRDC3, KIF18A, WBP4, AOAH, ARFGAP3, RPS6KC1, MYDGF, MBOAT1, ETNPPL, LRRC4C, HELT, RFX8, DLEU7, TMPRSS15, RPS4X, MORN2, TANC2, PRKAG2, CHODL, AP1M1, TFAP2B, NRG2, ZBED5, PLXNA2, PKHD1, CADM1, GJA1, FUT9, IGSF21, SOHLH1, PENK, GRXCR1, CD226, NKX6-1, FASLG, CCNG2, LRRN1, ATP10D, PTGIS, RPRML, PMP22, PXYLP1, ETNK1, POU2F1, SLAIN2, TFRC, TINAGL1, BTG1, RNF145, RNF144B, ARL5B, CHSY1, TRAM1L1, PTGER3, PCP4, ZDHHC21, FAM135B, PPIB, PKNOX1, INHBA, PITRM1, SLCO3A1, ANKRD42, MMP16, BRF2, CEBPD, PLEKHA8, WASF2, THBS4, NEDD4, ADTRP, VPS41, NPAS3, COBLL1, DAB1, DOK5, DMRTA1, PDZK1IP1, SACK1B, NDST3, RFTN1, KLF2, DNAJC19, MYO1E, TCF12, GRID2, DDX1, AKT3, VIPAS39, RGS2, BCL6, CNTN6, TULP3, ZCWPW2, EPDR1, TUSC3, HIVEP1, ZDHHC19, GRPEL1, ATP1B1, MED27, SGTB, DPT, ELL2, CNOT10, MARCKS, KIF2A, CHRNA1, ACSL1, TTC32, TEK, NXPH2, API5, ZNF385D, PLAC8L1, ARL6IP6, C1GALT1, SLC7A14, EYA2, KAT6B, NANOS1, ASB7, CDC123, PRKAR2B, NOVA1, ONECUT1, COPS8, CNGB3, TBC1D22A, WDR64, GCNT2, TPD52, CHD5, GSDMC, PDCL3, OR6V1, FAT1, SATB2, SLCO6A1, PRLR, INPP4B, HS3ST1, DNAJB9, PDGFC, ADCYAP1, DLG2, CXCL13, RAB32, SEMA6A, SREK1, ESRRG, ILDR2, GRM7, OLFM3, SRD5A1, F12, PDPR, FAM180A, CPSF2, UBQLN1, CTH, CERS3, GKAP1, C2CD3, FABP5, KCNAB2, QTMAN, CXCR4, LCORL, ARID5B, ANK3, KIF6, TAS2R16, MYO5A, B3GALT1, STXBP5L, COL22A1, TMEM215, ADAMTS16, PTPRS, OSTC, ARPP21, AHDC1, CRPPA, EPM2AIP1, YAE1, DPP6, BCHE, BRAP, ETV1, CIT, ARRDC5, KCNA10, SLC10A2, ZC3H11D, SUCLG1, GRAMD2B, RPRM, TBC1D5, KCTD12, GALNTL6, WASHC3, C12orf42, NLN, CYLC2, MAGI1, PLG, DSEL, CCDC158, KCNRG, NSUN5, PDE4B, SLC51A, DMRT2, ALDH1A3, MAP3K5, MLH1, OPRK1, LTAP1, TLR4, CRTAP, TDO2, ADK, IRF2, CIMIP5, ADGRL2, GDA, HABP2, SLC17A7, AGO3, SCAF8, IRF6, ECI2, GALNT18, SCP2, FAM110B, DEFB112, FAM124B, DOC2B, TADA1, SOX17, TRPC4, BHLHE22, LRP1B, SLC25A13, CEMIP2, ITPR2, ADCY8, GLRB, SEMA3E, FTL, MCHR1, NREP, TRAPPC11, PHF20L1, ZBTB25, CAST, GULP1, G2E3, KCNJ6, EYA4, NXN, SLC2A9, KCNT1, ZSWIM6, GLUL, TAL1, GRB10, PROS1, COL6A3, NUDT12, ST8SIA2, FAM78B, RUNX2, CADPS, CCDC59, EFNA5, ASIC2, RALA, DPY19L2, TMPPE, SHLD1, ASCL1, FGR, MOBP, SHPRH, MTX3, UBE2E3, MPDZ, NR3C1, FUCA2, ZNF407, RGS18, TMEM53, CLRN3, HS6ST3, GYPC, STIL, COL16A1, ASNS, MYOD1, ZFPM2, TMEM26, MAST4, ENPP6, MAP2K4, MTDH, BCAP29, TUBGCP3, FAM8A1, STAT1, TMCO5A, DIO2, RPH3AL, SLC46A3, CBS, CDH18, DPYD, ZDHHC17, TMEM161B, GALNT13, TMEM71, MACROH2A1, XKR4, TCF7L2, FIRRM, TRDN, SLC44A3, UNC13C, FER1L6, FSTL5, CLIC5, CDKAL1, ASIC5, SPRED2, SLC25A21, SMAD5, CCSER2, NPAS2, RRAGC, CAMK1D, NSMCE4A, SLC28A3, LSMEM1, DNAH5, NEIL3, NME7, HARS2, SLC66A3, ARHGAP24, RGS14, GCC1, PTP4A2, NTNG2, PARP8, NAV3, CEP350, PRLHR, GRIK3, SH2D4B, ANGPT1, PARD3B, CTSO, OTOG, HERC1, CWH43, PKIB, TMX4, TWIST2, STXBP5, IRS2, WDFY4, USP47, CGGBP1, KPNA6, CAP2, PPP3CA, IGFBP7

Column: 12864_2024_10581_MOESM1_ESM.xlsx-Sheet1-Unnamed_3
Genes (1530): C8orf34, CDH13, LRMDA, RGS21, EMC2, BTG1, RPAP2, NPAS2, ZBBX, ABHD5, SERPINF1, SHOX2, GBE1, WDR11, PRICKLE2, RAPGEF5, TSNARE1, CCN2, EPS8L3, AVL9, CELF1, TLCD2, RIMKLA, GH1, SHOC1, UBE2L3, ATG5, CCDC141, HSPE1, GRIN2B, IRX1, HTR1F, MTMR2, ANXA1, ATP1A1, SPATA45, SLC4A7, ALDH1A3, MARF1, TLR4, AMBP, RAP2A, NFIB, PGM1, TEX9, CSMD3, PTK2B, PTF1A, GTF3C2, RUNX3, SNX13, FAM76B, SLC24A5, TBL1XR1, DPP10, DST, G3BP1, TRANK1, ENPP5, NDNF, PRPF8, ACTB, GYPC, THEMIS2, SEC14L1, TSACC, TEKT2, TMEM186, FADS3, SAMHD1, NUAK1, PLPP4, EPHX4, EPHA4, EFR3A, GREB1, LTN1, CMTR2, INCENP, ZP4, LPIN1, NEK11, MAGEF1, ST8SIA2, DAPK1, UQCRB, COL5A1, LAMA4, RALYL, PSD3, UTS2B, TRAM2, CD83, SLCO5A1, PELO, KASH5, ERBB4, PPP1R8, ZNF608, LRRC1, CERS6, JAK1, FOXB1, BCKDHB, VIRMA, MBNL2, TUT7, SH3BGRL2, XRCC2, ADPRS, CCNH, MBD2, ADARB2, EFHC1, NSL1, RXFP3, EOMES, RAB37, TMEM38B, CNTN6, KCND2, ZC3H11A, OSR2, ST8SIA4, CNOT4, TCF15, GPATCH2, IFNAR2, MME, RAB3C, GRIP1, IGF2R, QNG1, PAX2, NDFIP1, FAM13C, TXLNB, NELL1, IRX3, PRKCZ, FRG1, DACH1, RHBG, ABCG1, TMEM182, SCP2, DHDDS, TTK, PSAT1, UBE3C, SH3PXD2A, DENND4C, ALDH4A1, DNAJB6, NRG3, GJD2, MORC1, CA2, C2CD5, ZNF664, SAYSD1, OR10J5, PAX7, GNG5, SLCO4C1, MGARP, IMPDH1, NPVF, KCNS3, TARS3, TRIM42, FKBP6, MACIR, ZFAT, GRM8, CHMP1B, TSC22D2, F2RL2, CYTH1, GRIK3, CD58, HDDC3, PJA2, SPIDR, SATB1, ST8SIA3, CHODL, ZNF703, NAV3, MCM3, DENND4B, GNAT3, LARP7, METTL21C, DNAH6, EGLN3, FRMD6, SMAD2, IRF5, ZNF804B, PAK5, PAPPA, STXBP3, ITGB8, MCHR1, MBOAT1, BPNT2, GPALPP1, DLG5, KCNMA1, BRI3BP, DNAJA1, MROH2A, TNS3, LRRC28, CSRP2, MGAT4A, DYSF, NECTIN3, ART3, ABAT, ZNF385B, GET1, KCNC4, RORA, GAL, BOD1L1, QKI, LZTS1, DGKB, PATL1, CSNK1G3, EXTL2, CCDC172, TFAP2B, RPLP1, THSD7B, RPS24, DIO2, MLXIPL, WASF1, DSEL, UBE2V2, ENPP6, SERINC1, ACKR1, GMNC, DCP1B, FAM174B, MRPL58, SMARCA2, SHISAL2B, OPTN, UNC5C, GPD1, AP3M2, STOX2, USP28, SEMA4D, RAD51AP2, BMP2, MANEA, ONECUT1, TOX, TFF2, ATF6, COX18, LPP, FBXL7, C3orf38, CTTNBP2, SORCS1, ISX, ALDH16A1, OR7G2, COL4A1, ZHX2, CEP128, TBC1D20, TMTC2, KCNH7, RFLNA, HUS1, DPH6, CFAP70, NMUR2, FAT2, NUDT13, KMO, AFDN, ALMS1, OLFML2B, E2F7, RMI1, CHCT1, DLG2, MSRA, ITGA8, SCG2, CALD1, SP4, PCSK5, MRPL22, KHDRBS3, P2RY6, BCL7B, SPOPL, PFKP, ARSJ, ARRDC5, MAP7, ADAMTS14, SLC25A21, SLC28A3, GUCA2B, MNS1, PAIP2B, SREK1, CNTNAP2, ZBTB21, FRYL, MYO16, MEIS1, CASR, SPTLC3, ZBTB40, TJP2, MED13L, ADAMTSL1, ETV1, IER5, SEC24C, AHI1, SLC35F4, ARHGEF10L, USP7, LRRIQ1, EPB42, FAT4, PKHD1, SESN3, SEMA3E, FZD9, NDST4, CFAP418, TESMIN, BEND6, VAV3, CCM2, AHR, CSF1, AK4, MYOZ1, IGSF21, ZNF474, TMEM212, NFASC, FIG4, SIPA1L2, STC2, ITGB3BP, NDST3, CFTR, PRDM5, DUSP29, KBTBD2, STX12, ATOH1, OLFM1, RARB, COL12A1, ARID5B, CDH10, NPAP1, GRIN2A, BPGM, COL27A1, VPS35L, ZFPM2, PRLR, ICOS, NDUFB8, PIK3C2B, TRIQK, ADGRL2, THBS4, PTPN3, TMEM167B, PMP22, MEGF9, SYT4, ELL2, OAT, NDE1, VPS37D, UTP11, WRN, CENPU, EDIL3, COL8A2, CHRD, TRIM35, ATP9A, AEBP2, PLPP6, TMPRSS15, FAS, TEX35, DAB1, OR10AD1, AIDA, MX1, EPM2AIP1, ARHGEF12, ATOX1, TOX3, ANKH, NREP, ESRRG, EIF2B4, DEFB116, ZNF462, MYO1E, SORBS2, EIF3H, LRRC7, STMN2, GCNT1, PCGF6, RNF187, EMCN, PDE7B, PLCL2, PCDH17, MTX3, NUMB, KCNJ16, NPSR1, BACH2, CABCOCO1, CIBAR1, BACH1, HS3ST1, SOWAHB, PTPRS, CYRIA, ITPR2, PCM1, SIAH2, GATA3, TMEM132C, RWDD3, MIA3, EGFL7, CRP, TFB1M, FARS2, TMEM200A, NRG1, PROX1, CCDC116, RNF217, CADM1, METTL6, STK3, MASP1, ARHGAP24, GAP43, C18orf54, TNFAIP8, C11orf71, SOX2, AKT3, NTNG1, H2BC26, OR2A5, GPATCH2L, STXBP5, ACVR2A, IKZF2, RERE, FSTL1, SH3BP5, MTUS2, C9orf152, MPPED2, NCOR2, UST, MAPK10, PIBF1, HSPA8, SNRK, UNC5D, PPP6R3, NNT, TIMM22, ALG6, ACTL7B, DNAJC12, ESRRB, SUN3, GSTM3, C2CD2, GADD45G, ZDHHC17, GLUL, TRAF1, FARP1, RIMS1, SIK2, RAB2A, ACBD6, LRRC4C, CLDN16, TEX30, KCNMB2, PLIN3, CRIM1, UMODL1, PKDCC, NSUN3, KDF1, SCUBE2, RSPO2, DTNBP1, MAP3K7CL, FBXO33, C21orf91, CYYR1, GSN, SNRPC, ZNF644, NRN1, AGMO, FGF14, SLC2A13, PFN2, SOX5, PROS1, SLC38A12, DLGAP2, ZNF770, PRMT6, TIAM2, DCTD, TAF13, PCSK1, ELAPOR1, ASTN2, HEATR5A, LARGE1, AGO3, ZFP42, WDR64, FLT3LG, BARHL1, CELF2, DOCK9, PIAS2, SLC16A9, SLC9A9, AJAP1, PKIB, TRAPPC9, TMPRSS4, TRPM8, ZEB1, TANC1, TMX1, SRD5A1, TAFA5, NLN, CLIC4, AQR, RTP4, TNFSF13B, FIGN, MVB12B, KYNU, PDCL3, CHML, MYH11, MALRD1, AKNAD1, TSPAN33, LRATD1, PSMC5, CCNL1, CLDN25, PDE3A, METTL4, SERPINF2, TARS1, GUCA2A, ROR1, SPATA6L, PBX3, GRXCR1, PPP2R3A, CLNK, NKX6-1, MAP2K4, DENND5A, FLVCR1, MAN1A1, DIPK1B, TAF5, KCNRG, RFC3, ANGPT4, MMS22L, TRPS1, SLC14A2, STAMBP, ATG10, CLDN12, STAC, TMEM114, CEP135, DNAJC11, FGF1, RAB33B, CPEB2, SDCCAG8, ANK1, CYTIP, KCNJ2, ADAMTS3, PTPDC1, TRIM9, PDCD10, AGPAT2, RPA2, RPRM, BBOX1, THRA, CCDC68, TMEM132B, PTPRR, CDK20, PRDM14, TRDN, ADAMTS12, EIF4EBP2, SIRT1, CNTN1, ACTR3, ARIH1, GKAP1, SCN7A, FOXD3, PDHA2, PLPP3, NEO1, RGS8, SH2D4B, PARP6, FAIM, PLOD2, RPF1, STPG2, TCF4, ANK2, PELI2, CCDC54, WNT4, PSKH2, TLE4, XYLT1, TNFAIP3, ACTL6A, TRAM1L1, KCNJ3, RBFOX1, SPEF2, LTAP1, XXYLT1, PENK, SLC4A3, RNF13, GRIK4, PDE4B, UBQLN1, FARSB, TBC1D22A, ESRP1, IGSF11, SLC6A17, SMARCAD1, MYO1D, PABPC1, NXPH1, DCAF13, SMG1, FGF12, SMARCD2, ARB2A, POU2F3, BARHL2, KCNU1, NAALADL2, CSGALNACT1, POLR1D, UGP2, ARSB, PDS5B, ADGRB3, SHANK2, DCDC2C, ALX3, TMEM215, GPR139, SNX2, PARP1, AHCYL1, TMEM273, KCTD3, ABCD3, ISL1, TENT5B, CDH5, YIPF5, POU3F1, CELF4, HID1, CAMKMT, IL6, SOX13, MAP3K5, MSR1, CCL2, ERBIN, PCBD1, LYSMD4, ADRA2A, RGS18, GTF2E1, CNNM4, GP2, POMK, DDX1, UPP2, MPDZ, LIN9, SDR9C7, ASXL3, UQCRH, HES1, IQCK, SERPINB8, CAMK2D, OLIG3, ZNRF2, ZRANB3, GPD2, EIF3E, SLC6A15, SYT17, MTX2, PNLDC1, PDCD4, OXR1, NXN, FAM81A, FTCDNL1, GPR18, B3GALT5, LRP12, PKNOX2, TSLIG3A, KCNJ13, AGBL4, ZNF134, CBS, RAPSN, HACE1, CTH, MARS2, HDIP1, COL24A1, UNC45A, LIPI, CDC73, SCARA3, PEX2, GARIN6, ZNF513, HDAC9, ANXA3, DPYD, BMP7, STARD6, SLC26A4, NBAS, GABRA1, DHRS7, LRRK1, PDE10A, LCA5, MAP3K7, OSBPL8, EPHA7, LBH, TRIM33, PPM1H, NAT9, MEF2D, KCNA4, DKK2, PCDH18, MINDY3, HFM1, FBXO8, FADS2, LRRC20, TEKT3, SLC27A3, LEF1, AGTPBP1, WWC2, ZBTB20, DCBLD2, GRM3, IL7, C10orf71, ERC2, TPT1, LRTM3, ACSL1, FOXG1, OSTN, ARAP2, METTL15, MC4R, HAS2, DLEU7, TMEM260, WDR49, SEC23IP, SPIN1, CTNND2, TUSC1, EFNB2, TSHZ1, WDR70, GRIK1, COL11A1, TEX15, ETAA1, COQ2, HECA, ACTRT3, NDUFV3, PTPN14, RGS3, ZNF385D, PRPS1L1, USP36, TMEM233, NDC80, TTC29, SYT6, RDH14, EMX2, TRIM29, EPHB3, EAPP, RTN1, ACAD11, GABRB1, WASF2, IRAK1BP1, CITED2, HTR1A, ECD, ANKRD17, GPR183, MON2, SNCAIP, DOK5, STARD13, TLDC2, SLC43A2, DEMA1, SYT1, NUP54, GLRA1, SMYD3, PSMD5, FAM135B, PRDM1, WDR72, SYT10, SRRM4, KRT73, SREK1IP1, HTR3A, DUSP23, CHST15, RNF213, MEF2A, DIPK2A, MEI4, GRID2, PKNOX1, USP29, SULF2, NCAPG2, IGFBP7, NANOS1, OCIAD1, ELP4, ALG14, HIF1AN, STIM2, DYNAP, NKX2-5, NFE2L3, ADAMTS9, JAG1, AUH, SOX9, ZFHX3, MYO1G, SCARB1, EDEM1, DCC, ZC3H11D, RPL23A, IQGAP3, OR6N2, TNC, BTBD3, PDE8A, GJD4, ATF7IP, ERAP1, OSBP, LRRC14B, SLC25A17, RBMS3, RALGPS2, SYF2, MAN2A1, UNC13B, CCSER1, ZWINT, IFT43, CARHSP1, PPP1R15B, BCAS3, RNF180, SYNPR, KCMF1, GSC, HPSE, PIH1D1, DENND5B, PDE4D, CAAP1, LCLAT1, NTSR2, ILRUN, PHF14, HNRNPA3, CSF3R, TMEM161B, AHCYL2, TAFA2, FRAS1, HS3ST5, ASAH1, SLC10A7, CADPS, CDH19, TMEM74, FOXE1, ACTL8, IL11, SPAG17, CH25H, TIMP2, DTNA, C5, FGFR2, OAF, UBAC2, RYR2, KLF10, BCAP29, DACT1, PRUNE2, AOAH, TMEM167A, LIN28A, TNFSF10, RAD23B, PTER, PTCHD4, USP42, PTPN13, SIX3, TBC1D5, NHERF1, TASP1, CCN6, ACVR1C, RCCD1, SPATA6, CDK19, BCHE, FAT3, CHP2, CYTH3, CAPS2, CFAP44, CUL1, TUSC3, CACNA2D4, JAK2, THSD7A, MOXD1, SETBP1, BTBD8, RGS1, WFS1, ERICH1, FBXO5, MSX2, WDR7, C2orf69, KCNK9, EMB, ZFP2, NTRK2, KAT6B, COX10, FSTL5, DSPP, PTP4A2, NUDT12, TFF3, ZW10, TNRC6C, POFUT4, DMXL1, GTF2F2, GHSR, SNX17, CAND1, CCDC148, NEBL, OR4D11, RFTN2, SMARCD1, KCTD6, CBLB, MTCL2, CFAP77, YTHDC2, FAM184A, PALD1, NEGR1, ROBO2, VWA5B1, GRIK2, CMYA5, RORB, KCNA2, CYP39A1, ODF1, DEPDC1, RCAN2, CDH9, KHDRBS1, ADIPOR2, KCNAB1, RAB11FIP2, PLAT, MAT2B, KRT71, TBX3, S1PR1, FYN, CDRT4, ATP5MC3, CHD7, RCL1, FAM169A, MACF1, TTLL7, ALCAM, OLFM3, XPR1, SPTLC1, ERAP2, PIH1D2, ANO10, RASA1, DDAH1, SCARF1, GPAM, VPS8, PTH2R, PLEKHG7, ERN2, TSHZ2, HUNK, RPL3, SLC10A2, CHRFAM7A, RAB14, PRKAB1, EML4, RPLP0, HEXA, KCNK5, UBA5, NCEH1, MYCBP2, CLXN, ARPP21, TMEM218, UCN, CD96, IRX5, FGF10, ADRA1A, GARIN1A, AACS, AHDC1, GABRD, PLXDC2, YDJC, CHRM3, ARHGAP29, STXBP6, HEATR4, NR3C1, ARL14EP, PRKACB, INHBA, API5, SPOCD1, FCHSD2, PTBP2, HAND2, ARL6IP6, KIF12, FNDC3B, NOL4, COL8A1, H1-7, MAS1, GPRC5B, SEMA3A, HIVEP3, TMEM45B, DNAH9, HDGFL1, EPHB1, ZBTB7C, PTGER3, MTDH, KCNQ5, LMCD1, SEC31B, CXADR, REEP3, RNPC3, TMPRSS2, CDR2L, ZNF638, GATAD2B, LRR1, ADAMTS17, NDUFB4, SPRED2, MRPS16, HEMK2, HTR1B, MAGI1, SGCD, PPP3CA, ULK4, ETNK1, RRAGC, COL3A1, IGSF3, PCDH7, TUSC2, CDH7, DIRAS2, GPC5, YWHAZ, C1D, SLC35A5, SSBP2, SGMS1, CHD5, CD79B, XKR8, GALNT5, CCDC80, RSPO4, ANXA2, MMUT, SLC5A9, TBX15, KCNC2, MPV17, GABRA4, CMPK2, TAS1R2, PPP1R36, ATF2, DNAJC19, MOGAT1, LRRTM4, RACGAP1, CDH11, NMS, HSD17B6, CCN1, EXOC1, ELAVL4, TMPO, PAMR1, ACSL5, CEP15, GNB4, STXBP5L, FTMT, BSDC1, BRWD1, HIC2, SUCLG1, LRTM2, APPL2, ZPLD1, UBE2E3, CXCR4, PRKD1, CACUL1, VRK1, CWC22, NPHP3, EVI5, SPARCL1, PAM, RGS13, IRF2, DAPL1, ADGRL4, KRT74, CNBD1, FTSJ3, VEPH1, SH3GL2, ACSL3, CXCL8, TLK1, IGSF5, LHFPL2, LTBP1, CADM2, MACC1, COG3, RAB3IL1, ST3GAL1, FAM186A, KCNG3, LINGO2, XPA, CTNNA2, FGGY, GRID1, ST8SIA1, PLEKHG3, ROR2, UNC93A, P4HA1, SLC9A2, GULP1, CDO1, TENT4A, ZNF326, NR4A2, TRIML1, LRRIQ3, ZNF532, ADCY8, PURG, CD86, SCG5, PREX1, ADGB, SOX4, FH, PCLO, GRAMD2B, PMM2, DMBT1, LRRN3, LONRF1, CEP57, ANK3, HNMT, CASP3, CALB2, ATG4C, BCL11A, ST8SIA5, CDH20, TAF3, HS3ST6, ASIC1, MIPOL1, PSMG1, LRRN1, ZCWPW2, IQGAP2, KLF4, FANCL, TMEM202, ADGRV1, CA8, KLHL31, BMPER, BAZ2B, APP, SEMA6A, TNPO3, TLR3, DNAJC6, RPS6KC1, CALCOCO1, FUT9, CHST10, KRT72, POGK, PGAP1, TPK1, ELAVL2, GFRA1, NDUFB6, DNAJC25, ALX1, VEGFC, MAST4, WDFY3, CNOT6L, OSR1, BEND5, GFRA2, PSMD7, TBL2, NODAL, CCDC184, RYR3, PRKCB, PLD5, SRGAP2, ZNF18, BEST1, JHY, SLC28A1, GABRA6, SLC67A2, MARCKS, TATDN3, NAA15, ARRDC4, NPR3, XPNPEP1, PPBP, HOXC13, GFI1, CEP170, RCBTB1, NOD1, CXCL13, KIF27, PDIA5, AGGF1, ARHGEF28, PTPRG, GDF6, ALG9, NEIL3, ZNF169, CFAP276, FADS1, NR0B2, CEP70, GRM7, INA, BAMBI, GPR26, PPP2R1B, WDR47, PTAFR, RASSF9, AGA, EYA3, CELSR2, AZI2, SMPDL3B, DNAJC9, TOPAZ1, URI1, NOVA1, TLE3, SEMA6D, EN1, CD53, NXNL2, SPICE1, GALNTL6, MLH1, PAQR8, SLC17A7, FLG2, PLCH1, TRAPPC3, TMTC1, CDC7, TXNRD1, ABCB5, NUP155, HELT, LMAN2L, OPA1, AP3S1, FBXW2, USP15, MRPS30, NSUN5, SCN2A, CCSER2, FAM110B, C10orf67, ATF7IP2, MGMT, CLDN1, BSX, SGPP2, SERPINI1, EPG5, RNF144B, ZNF618, TGFBR3, NUDC, UNC5B, TIMM8B, CCDC60, ADPGK, ASB8, PPIP5K2, SYNM, GIGYF2, RNF150, SEMA3D, RGS7, ADK, EBF3, NAV2, TRAPPC11, JARID2, AGBL1, ATP5PD, EPB41L2, BCL6, SALL1, SHOC2, DDX31, FOXJ3, GRK3, LRRTM1, TMEM108, NMBR, SEMA5B, SPP2, NKAPD1, FOXN2, SLC30A7, CCT6B, TTLL2, SCLT1, KCNAB2, MX2, ONECUT2, ZNHIT6, COL6A3, SETDB2, ZNF366, POU2F1, NCAM2, INTS10, SUGCT, CLMP, SLC1A2, NFIL3, DMRT2, MAN2A2, PDCD6IP, SOX11, DNAJB9, BOLL, TPP2, POU1F1, SCIN, ABRACL, IRS2, CADM3, ARMH4, ERICH6, ARL4A, DISC1, IPO5, KAT6A, FEZF2, SLC4A4, TMEM132E, RIMS2, NFATC2, CCNE1, WDR81, COL22A1, NOX3
